Paper: PMC9202417
Source: Rummagene, which extracts columns of genes from supplementary tables. Genes are given as human symbols even where the study used another organism, and not in the table's order.

Column: v1.xml-Table_1-Gene
Genes (8): ASXL1, JAK2, PPM1D, SF3B1, SRSF2, TET2, TP53, U2AF1

Column: v1.xml-Table_2-Gene
Genes (10): ASXL1, CHEK2, DNMT3A, PPM1D, SF3B1, SRSF2, STUB1, TET2, TP53, U2AF1
